Paper: PMC9636324
Gene lists read by software from the paper's tables and supplementary files (Rummagene). Names were converted to human gene symbols, whatever the organism studied; row order is not kept.

Column: main.nxml--Blood_group_system
Caption: Fy(a−b−) among African participants, which was higher than that reported in previous studies (68%-70%) (**Table 1**)  Comparing weak, partial, and null blood group antigens' distribution in the ASPREE and 1KGP3 datasetsASPREE (n = 2796)LUHFYKELJKJRABO
Genes (5): ABO, BCAM, FUT1, KEL, SLC14A1

Column: mmc1.xlsx-Supplementary_table3-Unnamed_6
Caption: Supplement File 1
Genes (41): A4GALT, ABCB6, ABCG2, ACHE, ACKR1, AQP1, AQP3, ART4, B3GALNT1, BCAM, BSG, CD151, CD44, CD55, CD59, CD99, CR1, ERMAP, FUT1, FUT2, FUT3, GATA1, GBGT1, GCNT2, GYPA, GYPB, GYPC, GYPE, ICAM4, KEL, KLF1, RHAG, RHCE, RHD, SEMA7A, SLC14A1, SLC29A1, SLC35C1, SLC4A1, XG, XK

Column: mmc1.xlsx-Supplementary_table4-Unnamed_6
Caption: Supplement File 1
Genes (31): A4GALT, ABCB6, ABCG2, ACHE, ACKR1, AQP1, AQP3, ART4, B3GALNT1, BCAM, CD151, CD44, CD55, CD59, CR1, ERMAP, FUT2, GBGT1, GCNT2, GYPC, KEL, KLF1, RHAG, RHCE, SLC14A1, SLC29A1, SLC35C1, SLC4A1, SMIM1, XG, XK
